Paper: PMC12882220
Source: Rummagene, which extracts columns of genes from supplementary tables. Genes are given as human symbols even where the study used another organism, and not in the table's order.

Column: 13395_2025_Article_400.nxml-Table_1-Sample_ID; 13395_2025_Article_400.nxml-Table_2-Sample_ID
Genes (8): DEFA4, SP1, SP2, SP3, SP4, SP5, SP6, SP7
